Source: Rummagene, which extracts columns of genes from supplementary tables. Genes are given as human symbols even where the study used another organism, and not in the table's order.

Genes (6): MPHOSPH9 SSR1 FAF1 ARL15 POU5F1 TMEM154
Column: pone.0154093.s005.docx-0-Nearby_Gene; pone.0154093.s002.docx-0-Nearby_Gene; pone.0154093.s001.docx-0-Nearby_Gene; pone.0154093.s004.docx-0-Nearby_gene; pone.0154093.s003.docx-0-Nearby_gene
Caption: the six SNP loci were almost the same as those in our original finding (**S5 Table**)  Association study of 6 SNPs with type 2 diabetes using older control (age ≥ 40, n = 1,204, age ≥ 50, n = 906, age ≥ 60 n = 543).Results of logistic regression analysis using all type 2 diabetes participants (n = 5,817) are shown. a Risk allele reported in the original trans-ethnic GWAS. b Adjusted for age, sex and BMI.(DOCX)  Click here for additional data file

Paper: PMC4845992
